Paper: PMC13728789
Source: Rummagene, which extracts columns of genes from supplementary tables. Genes are given as human symbols even where the study used another organism, and not in the table's order.

Column: can-26-2386_supplementary_table_s4_suppst4.xlsx-Sheet1-Table_S4
Genes (38): CD80, ARG1, CTLA4, CD68, PDCD1LG2, S100B, BCL2, CD44, NCAM1, GZMB, CD34, GZMA, CEACAM8, PTEN, CD40, ICOS, BCL2L11, STING1, LAG3, CD27, CD276, TNFRSF18, NF1, BAD, VSIR, ESR1, HAVCR2, BCL6, IDO1, CD8A, CD4, PTPRC, CD274, FOXP3, SMN1, CD163, CD14, IL7R

Column: can-26-2386_supplementary_table_s4_suppst4.xlsx-Sheet1-Unnamed_1
Genes (59): BCL2, CD44, CD74, FAS, BCL6, ARG1, BCL2L1, CD27, EPCAM, ITGAX, PDCD1LG2, PTEN, FAP, IL2RA, PGR, IL7R, LAG3, STING1, CEACAM8, CD163, ESR1, PARP1, MKI67, CD14, BAD, TP53, TNFSF4, CD34, VSIR, CD4, IDO1, CD274, B2M, ACTA2, CD80, ERBB2, CTLA4, GZMB, PTPRC, CD8A, BCL2L11, HAVCR2, ICOS, FOXP3, NCAM1, TNFRSF9, S100B, CD276, FN1, CTAG1B, CD40, NF1, GZMA, PDCD1, MS4A1, CD68, CASP9, TNFRSF18, MLANA

Column: can-26-2386_supplementary_table_s5_suppst5.xlsx-KF1_Mo_TAM_TIM_Bone_v_BmRC-Table_S5_KF1_signatures_Mo_TAM_TIM_Bone_v_BmRC; can-26-2386_supplementary_table_s5_suppst5.xlsx-KF1_Mo_TAM_TIM_Bone_v_LN-Table_S5_KF1_signatures_Mo_TAM_TIM_Bone_v_LN; can-26-2386_supplementary_table_s5_suppst5.xlsx-KF1_Mo_TAM_TIM_LN_v_BmRC-Table_S5_KF1_signatures_Mo_TAM_TIM_LN_v_BmRC; can-26-2386_supplementary_table_s5_suppst5.xlsx-KF1_Mo_TAM_TIM_BmRC_v_NBmRC-Table_S5_KF1_signatures_Mo_TAM_TIM_BmRC_v_NBmRC
Genes (49): C1QB, C1QC, PTGS2, CXCL8, COTL1, FCER1G, MARCKS, LGALS1, CFD, EREG, PLAUR, IER3, CYBB, OSM, CST3, VSIG4, RNASE1, MNDA, S100A8, GPX1, FCN1, C1QA, LST1, STXBP2, VCAN, CTSB, CTSS, CXCL2, MS4A6A, S100A9, CTSL, GLUL, S100A12, FCGRT, C5AR1, CD163, MS4A7, CSTA, GRN, AIF1, PYCARD, IL6, PSAP, G0S2, APOC1, TYROBP, CD14, LYZ, IL1B

Column: can-26-2386_supplementary_table_s5_suppst5.xlsx-KF1_Mo_TAM_TIM_Bone_v_BmRC-Unnamed_1; can-26-2386_supplementary_table_s5_suppst5.xlsx-KF1_Mo_TAM_TIM_Bone_v_LN-Unnamed_1; can-26-2386_supplementary_table_s5_suppst5.xlsx-KF1_Mo_TAM_TIM_LN_v_BmRC-Unnamed_1; can-26-2386_supplementary_table_s5_suppst5.xlsx-KF1_Mo_TAM_TIM_BmRC_v_NBmRC-Unnamed_1
Genes (50): CTSS, APOC1, TYROBP, VCAN, FCER1G, EREG, CFD, MARCKS, CSTA, CST3, PLAUR, S100A9, MS4A7, S100A8, G0S2, LST1, STXBP2, CXCL8, PTGS2, IL1B, PYCARD, C1QB, CTSB, LGALS1, VSIG4, MS4A6A, COTL1, FCN1, PSAP, IL6, IER3, OSM, CTSL, C1QA, AIF1, RNASE1, FCGRT, LYZ, CD163, GPX1, GRN, C1QC, CD14, GLUL, CXCL2, CYBB, S100A12, SOD2, MNDA, C5AR1

Column: can-26-2386_supplementary_table_s5_suppst5.xlsx-KF2_gene_sets_Bone_v_BmRC-Table_S5_KF2_gene_sets_Bone_v_BmRC; can-26-2386_supplementary_table_s5_suppst5.xlsx-KF2_gene_sets_Bone_v_BmRC-Unnamed_1; can-26-2386_supplementary_table_s5_suppst5.xlsx-KF2_gene_sets_Bone_v_LN-Table_S5_KF2_gene_sets_Bone_v_LN; can-26-2386_supplementary_table_s5_suppst5.xlsx-KF2_gene_sets_Bone_v_LN-Unnamed_1; can-26-2386_supplementary_table_s5_suppst5.xlsx-KF2_gene_sets_LN_v_BmRC-Table_S5_KF2_gene_sets_LN_v_BmRC; and 3 more
Genes (430): MARCO, MFHAS1, TGFB1, MCL1, BLNK, RUNX3, HEBP2, MXD1, MN1, PNP, SELL, IER2, GREM1, IFITM2, F13A1, HBEGF, PLTP, SLC1A3, BLVRB, QPCT, DAB2, FHOD1, MAP3K8, CCRL2, ACVR2A, GYPC, JMJD6, OLR1, APOE, CD55, TNF, GCH1, SIGIRR, CAPN2, PGS1, ZNF394, TCIRG1, ZNF277, CD40, PCK2, IL3RA, NETO2, A2M, KLF4, PPBP, SLCO2B1, IL4R, MAF, G0S2, DSE, ELF4, SLC29A3, BTG2, ING1, CSF1, IL12A, GM2A, SLC38A6, NRP1, NLRP3, EPHX1, STK17B, ETNK1, WWP1, GAB2, MS4A4A, RGS20, LILRB5, TSC22D3, APOC1, SLC1A4, IDO1, MRPL15, OSM, VDR, SLC16A6, GPR137B, EREG, CD101, EMP3, MMP9, FN1, FH, CD1D, VAMP5, PSEN1, S100A12, ARHGAP45, IL10, IRF2, PDK3, FPR1, APOBR, CD59, MMP19, DISC1, HGF, SCG5, S100A9, PPM1F, IRAK3, RNF24, CXCL8, PITPNM1, CCR2, AQP9, SUCLG2, SLC67A1, SELENOP, PLAC8, VEGFC, FLNA, HMGN4, PAPSS1, CST7, LGALS3BP, PTPRE, YPEL5, SDC3, HOMER2, VWA5A, ITSN1, TNIP1, UCK2, ITGB5, KYNU, CSTA, MS4A6A, BDH2, LST1, BCL2A1, TMEM135, CACNA2D3, CCR5, TIE1, STX7, APOBEC3A, MMP14, SPARC, PTGS2, EVI2B, CCR7, HEXA, SLAMF8, GPR183, DGKA, CYB5B, RIOK3, MAP4K1, TEX2, NSF, PTEN, CXCL10, GNPDA1, TGFB2, FRY, GAL, ARG1, BMAL1, CD86, ICAM3, TLR7, TRIM32, TREM1, VSIG4, CYTIP, CTSD, IDH1, TSC22D2, NOS2, SLC25A37, DENND2D, DHCR24, ATP6V0E2, VCAN, ALDH1A1, NPL, NR4A2, GALNT12, CCNL1, TNFSF8, IRF5, CXCL9, SPP1, RBM14, ABCC5, RNASET2, IER3, DUSP6, MAPK13, MSC, MREG, ABCA1, MICALL2, ARG2, OLFM1, CCL4, MXI1, CCL18, SDS, ADORA2A, LPXN, CD58, HECA, CD80, CD28, M6PR, MGST2, ACP5, CD163, TNFRSF21, ADAMDEC1, ADAP1, SLC39A8, TRAF1, CD200R1, ARFIP1, PLA2G15, ORAI2, LRP8, HMGCR, PRDX1, CTSB, VAT1, PER3, ASGR1, HEXB, CCL13, WLS, ATP8A1, FYN, ATP6V1D, SAP30BP, REL, RNF41, ARHGAP25, RASAL2, BST1, LPL, VEGFA, HIF1A, FCER2, FCN1, RPS21, VEGFD, TREM2, NFIL3, VTCN1, GPNMB, ADGRE2, STARD13, DDX21, ALCAM, CLEC2B, PELI1, MDH1, FOSB, EPAS1, C1orf54, MRC1, LYSET, WNT7B, SLC43A3, NCAPH, KCNN4, CLEC5A, SLC22A4, CLEC7A, CHI3L1, NDRG3, ABCG1, CGGBP1, C1QA, IL1R2, ACO1, HPGD, TSPAN4, GATM, PLD1, PDE4B, ORMDL2, PPP1R16B, IER5, ST3GAL6, GNG11, OSBPL1A, IRF8, SCO2, AP1B1, IL10RA, CRABP2, CHIT1, HS3ST2, PDLIM7, PSMD14, CNIH3, CCL22, CXCR4, CRTAP, CHD1, SRSF5, RAP1GAP2, DUSP1, CXCL11, TIMP3, S100A8, PDCD1LG2, TES, DNASE2, SIGLEC1, AKR1B1, C1QB, CLK1, PTX3, DBP, TNFAIP3, EMC2, CCL5, CSF1R, CEBPD, SEMA4D, IL6, EIF1, KCNMA1, FCGR1A, GALNT6, TRIB1, DIAPH1, CCL17, VEGFB, FASLG, NAAA, FRMD4B, CTSF, DNAJB5, MMP7, TRPV2, NUPR1, IL12B, ARAP3, TIMP2, MARCKSL1, RAI14, ATP6V1C1, EGF, CCDC59, PRKACB, KMO, GDF15, NRGN, IL1B, DUSP2, UTP6, IL1A, CD274, SLC7A8, RASAL1, CD69, CD276, SCPEP1, NR4A3, TNFSF12, IL1RN, IGF1, GLA, LYVE1, C1QC, CCL20, PIK3IP1, RHOBTB1, CXCL12, CCDC69, RAD51AP1, GPC4, AIFM1, CST6, B3GNT2, CCL24, IGFBP4, NKG7, JARID2, NDUFAF1, HMGCS1, PLP2, FUBP1, ACY1, HTR2B, CFP, JMJD1C, RASGRP2, ATF3, LAMP3, SEPHS2, S100A10, MSR1, DUSP5, RGS2, SCARB1, TCEAL9, TCN2, NXT1, PLD3, LXN, S100A6, HLTF, CRIP1, DYRK4, NAB1, IRF1, ARL4C, IRF4, AHCYL1, AREG, TLE3, S100P, SLC7A11, FOLR2, CPM, CD209, TGFB3, IL23A, FABP4, TNS3, KIAA0930, CTSA, COA3, ETV6, FXYD6, CDKN1C, CXCL2

Column: can-26-2386_supplementary_table_s5_suppst5.xlsx-KF5_TIM_TAM_Bone_v_BmRC-Table_S5_KF5_signatures_TAM_TIM_Bone_v_BmRC; can-26-2386_supplementary_table_s5_suppst5.xlsx-KF5_TIM_TAM_Bone_v_LN-Table_S5_KF5_signatures_TAM_TIM_Bone_v_LN; can-26-2386_supplementary_table_s5_suppst5.xlsx-KF5_TIM_TAM_LN_v_BmRC-Table_S5_KF5_signatures_TAM_TIM_LN_v_BmRC; can-26-2386_supplementary_table_s5_suppst5.xlsx-KF5_TIM_TAM_BmRC_v_NBmRC-Table_S5_KF5_signatures_TAM_TIM_BmRC_v_NBmRC
Genes (56): IL6, MMP19, CCL20, G0S2, SPP1, TGFB1, MARCKS, CXCL8, ZFAND5, TNFAIP3, NFKBIZ, PTX3, SIGLEC1, C1QA, NLRP3, SELENOK, APOE, CCL4, MX1, RBFOX3, CD163, IL1B, C1QB, TREM2, IFI30, PTGS2, CXCL2, CSF1, MMP9, RAC1, LAMP1, VEGFA, OSM, CXCL3, MKKS, TNF, IL1RN, CCL8, IL10, PDE4B, NME2, EREG, FN1, VEGFB, CSF1R, IL1R2, CCL18, NFKB1, CTSB, CCL3, IL1A, MMP14, BIRC3, TGFB2, C1QC, NFKBIA

Column: can-26-2386_supplementary_table_s5_suppst5.xlsx-KF5_TIM_TAM_Bone_v_BmRC-Unnamed_1; can-26-2386_supplementary_table_s5_suppst5.xlsx-KF5_TIM_TAM_Bone_v_LN-Unnamed_1; can-26-2386_supplementary_table_s5_suppst5.xlsx-KF5_TIM_TAM_LN_v_BmRC-Unnamed_1; can-26-2386_supplementary_table_s5_suppst5.xlsx-KF5_TIM_TAM_BmRC_v_NBmRC-Unnamed_1
Genes (57): G0S2, C1QB, TGFB2, CSF1, MARCKS, BIRC3, CCL3, MMP14, CTSB, NFKBIA, TGFB1, MX1, CD163, VEGFA, PTGS2, CXCL3, CCL4, RBFOX3, MMP19, NLRP3, ZFAND5, CXCL8, PTX3, SELENOK, CXCL2, IL1R2, CCL20, APOE, SPP1, CCL18, IL6, C1QC, LAMP1, PDE4B, CCL8, NFKB1, NFKBIZ, TNF, IL1B, IL1RN, RAC1, TREM2, TNFAIP3, SIGLEC1, VEGFB, MMP9, NME2, EREG, IL10, MKKS, PAXX, CSF1R, IFI30, C1QA, IL1A, OSM, FN1

Column: can-26-2386_supplementary_table_s5_suppst5.xlsx-KF1_Mo_TAM_TIM_SU2C-Table_S5_KF1_signatures_Mo_TAM_TIM_SU2C-PCF_cohort
Genes (47): S100A9, VCAN, C1QA, MS4A6A, CST3, SOD2, C1QC, GLUL, G0S2, STXBP2, PTGS2, CD163, TYROBP, CD14, PLAUR, CD68, LST1, FCGRT, FCN1, PSAP, APOC1, MS4A7, AIF1, COTL1, CFD, IL1B, IER3, CTSB, RNASE1, PYCARD, CXCL8, GRN, MNDA, CSTA, GPX1, MARCKS, S100A8, LYZ, CYBB, C1QB, CTSL, LGALS1, C5AR1, VSIG4, S100A12, CTSS, FCER1G

Column: can-26-2386_supplementary_table_s5_suppst5.xlsx-KF2_gene_sets_SU2C-Table_S5_KF2_gene_sets_SUC2-PCF_cohort
Genes (394): RAD51AP1, PAPSS1, KCNN4, MSC, CFP, TNS3, IFITM2, RIOK3, TRIM32, PITPNM1, SAP30BP, LRP8, ING1, MMP14, TNIP1, NXT1, IRAK3, CYTIP, CD209, MS4A4A, ITGB5, APOC1, IGFBP4, IL10RA, NETO2, GPNMB, VEGFA, VDR, EIF1, PLAC8, EMP3, OLFM1, ZNF277, ARG2, G0S2, PF4, CCDC69, IL1RN, RAP1GAP2, DSE, TREM2, GNG11, EGF, DNASE2, TSC22D3, CLEC7A, NFIL3, HIF1A, PSEN1, NSF, TEX2, MAP3K8, CSF1, CD58, HEBP2, CRTAP, S100A6, HMGCS1, PTX3, AP1B1, SLAMF8, BLNK, JMJD1C, ALDH1A1, TSC22D2, ATP8A1, ATP6V0E2, PDE4B, APOBR, EMC2, S100P, CHD1, M6PR, RPS21, CCRL2, SIGLEC1, MMP7, PTGS2, H3-3B, TNFAIP3, WLS, C1orf54, SPP1, NRP1, ITSN1, ATF3, CD40, IL3RA, GPC4, OLR1, LST1, ABCC5, SLC7A11, IER2, IER5, RGS2, PSMD14, DUSP1, DBP, ST3GAL6, IER3, FXYD6, DGKA, GAL, BST1, VAMP5, SEMA4D, ZNF394, ZFTA, QPCT, PPP1R16B, PGS1, HOMER2, SIGIRR, HTR2B, PDK3, BDH2, KCNMA1, VWA5A, PLD3, PPM1F, DGLUCY, IRF8, H2BC12, PELI1, PDLIM7, FCN1, ARFIP1, MICALL2, DUSP5, DYRK4, DISC1, DDX21, CRABP2, C1QB, EPHX1, NR4A2, SLC16A6, F13A1, MDH1, FCGR1A, SLC7A8, TLR7, ARL4C, IDO1, ARAP3, S100A12, CDKN1C, PLAAT3, AIFM1, UTP6, DNAJB5, VEGFC, PCK2, IDH1, CD59, TGFB3, CD55, VCAN, CXCL9, MRPL15, CCNL1, PRKACB, DIAPH1, TSPAN4, CXCR4, VAT1, GSDME, GALNT6, CXCL12, CCL18, NRGN, NUPR1, SLC1A4, MAF, CXCL10, SLC22A4, RNF41, SLC29A3, GM2A, ADORA2A, HLTF, ADAP1, H2BC21, BTG2, S100A9, C1QC, DHCR24, KIAA0930, FHOD1, CXCL8, LAMP3, CD1D, SCARB1, LPXN, NDUFAF1, SLC1A3, AHCYL1, CLK1, TIMP2, PNP, BMAL1, KLF4, RBM14, IL4R, REL, NPL, GDF15, SCPEP1, CHIT1, STK17B, S100A10, LYSET, CCR2, HMGN4, MAPK13, BCL2A1, GYPC, ATP6V1D, CLEC2B, ARHGAP25, ORMDL2, DUSP2, MAP4K1, TRIB1, MMP19, S100A8, CCDC59, COA3, MSR1, LYVE1, SCG5, IGF1, WWP1, SLC38A6, NOP53, FRY, CXCL11, ACO1, PLTP, ORAI2, TIE1, PLP2, SLC67A1, ARHGAP45, TGFB1, EVI2B, GREM1, IL1B, JMJD6, IRF1, TMEM135, SLC39A8, RASGRP2, CYB5B, GNPDA1, MS4A6A, MMP9, SLCO2B1, CSF1R, TIMP3, CTSA, LGALS3BP, CSTA, ACP5, PLD1, SUCLG2, RHOBTB1, MRC1, ACY1, VSIG4, SLC43A3, FH, LILRB5, TRPV2, ACVR2A, STARD13, ICAM3, GPR183, A2M, CTSD, IRF5, IRF4, RASAL2, FYN, HS3ST2, CCL4, EPAS1, ALCAM, GCH1, MCL1, SLC25A37, TNFRSF21, SELL, SDS, PTEN, CCR5, STX7, TLE3, MARCKSL1, PLA2G15, ETV6, IRF2, ELF4, NAB1, HMGCR, CD28, ETNK1, TES, MXI1, CCR7, WNT7B, APOE, OSBPL1A, NCAPH, JARID2, AKR1B1, SPARC, GPR137B, HECA, VEGFB, HBEGF, MGST2, C1QA, CD86, YPEL5, FOLR2, CHI3L1, MFHAS1, HPGD, RUNX3, IARS1, ADAMDEC1, B3GNT2, TNFSF12, SDC3, BLVRB, FN1, SELENOP, CST7, FABP4, DUSP6, DENND2D, FPR1, HEXB, CD163, ABCG1, FUBP1, SRSF5, HEXA, TCIRG1, PIK3IP1, RNASET2, CD276, ARG1, RNF24, CPM, LXN, GAB2, MREG, MXD1, PTPRE, NDRG3, UCK2, LPL, PRDX1, GALNT12, SCO2, CEBPD, FRMD4B, CD69, GLA, DAB2, TCN2, CGGBP1, TGFB2, CTSB, NKG7, CTSF, CAPN2, PER3, CRIP1, AQP9, ABCA1, GATM, NAAA, TCEAL9, PPBP, CCL5, FLNA, RAI14, TRAF1, SEPHS2, ATP6V1C1

Column: can-26-2386_supplementary_table_s5_suppst5.xlsx-KF5_TAM_TIM_SU2C-Table_S5_KF5_signatures_TAM_TIM_SU2C-PCF_cohort
Genes (45): CSF1R, ZFAND5, NFKB1, IL1RN, PDE4B, FN1, MX1, MMP19, NFKBIZ, IL1B, SPP1, TGFB1, C1QC, CXCL8, PTX3, G0S2, C1QB, TREM2, EEF1G, TNFAIP3, VEGFB, CD163, MKKS, SELENOK, VEGFA, RAC1, MARCKS, C1QA, SIGLEC1, CCL4, CCL8, APOE, LAMP1, TGFB2, BIRC3, PTGS2, MMP9, CCL3, CCL18, NME2, MMP14, IFI30, CSF1, NFKBIA, CTSB

Column: can-26-2386_supplementary_table_s6_suppst6.xlsx-KF1_pDC_mDC_Bone_v_BmRC-Table_S6_KF1_signatures_pDC_mDC_Bone_v_BmRC; can-26-2386_supplementary_table_s6_suppst6.xlsx-KF1_pDC_mDC_Bone_v_BmRC-Unnamed_1; can-26-2386_supplementary_table_s6_suppst6.xlsx-KF1_pDC_mDC_Bone_v_LN-Table_S6_KF1_signatures_pDC_mDC_Bone_v_LN; can-26-2386_supplementary_table_s6_suppst6.xlsx-KF1_pDC_mDC_Bone_v_LN-Unnamed_1; can-26-2386_supplementary_table_s6_suppst6.xlsx-KF1_pDC_mDC_LN_v_BmRC-Table_S6_KF1_signatures_pDC_mDC_LN_v_BmRC; and 3 more
Genes (46): HLA-DRB1, GZMB, ITM2C, LY86, SPIB, TCF4, MNDA, RNASE6, IRF7, HLA-DRB5, GAPT, KCTD12, C12orf75, FCER1G, MZB1, HLA-DRA, HLA-DPB1, CCDC50, LILRB4, LST1, LYZ, APP, CLIC3, CLN8, HLA-DQB1, CST3, CFP, HLA-DQA1, IRF8, PLD4, HLA-DMA, GRN, FGL2, FCER1A, LILRA4, AIF1, IL3RA, UGCG, HLA-DMB, JAML, HLA-DPA1, SERPINF1, C1orf162, SAMHD1, BCL11A, JCHAIN

Column: can-26-2386_supplementary_table_s6_suppst6.xlsx-cDC_subsets_Bone_v_BmRC-Table_S6_cDC_gene_sets_Bone_v_BmRC; can-26-2386_supplementary_table_s6_suppst6.xlsx-cDC_subsets_Bone_v_BmRC-Unnamed_1; can-26-2386_supplementary_table_s6_suppst6.xlsx-cDC_subsets_Bone_v_LN-Table_S6_cDC_gene_sets_Bone_v_LN; can-26-2386_supplementary_table_s6_suppst6.xlsx-cDC_subsets_Bone_v_LN-Unnamed_1; can-26-2386_supplementary_table_s6_suppst6.xlsx-cDC_subsets_LN_v_BmRC-Table_S6_cDC_gene_sets_LN_v_BmRC; and 3 more
Genes (34): CCL17, CXCL2, ITGAE, THBD, CD163, CADM1, CD14, CLEC9A, IL12B, SIRPA, CD2, IL12A, CD1C, ITGAX, CD8A, CLEC4A, IRF4, CCL22, CXCR1, CD80, CXCL9, HLA-DRA, CCL5, BTLA, CLEC10A, IRF8, IDO1, FSCN1, CCL19, PDCD1LG2, ITGAM, CCR7, CXCL1, CD274

Column: can-26-2386_supplementary_table_s6_suppst6.xlsx-KF1_pDC_mDC_SU2C-Table_S6_KF1_signatures_pDC_mDC_SU2C-PCF_cohort
Genes (42): LST1, HLA-DQB1, FCER1A, C1orf162, IRF7, GAPT, MZB1, TCF4, HLA-DRA, HLA-DPB1, CLN8, SERPINF1, HLA-DQA1, LILRB4, CST3, APP, CLIC3, GRN, MNDA, JCHAIN, RNASE6, SAMHD1, GZMB, HLA-DPA1, HLA-DRB5, LY86, IRF8, HLA-DMB, CFP, UGCG, AIF1, CCDC50, LYZ, KCTD12, ITM2C, FCER1G, HLA-DRB1, JAML, C12orf75, HLA-DMA, IL3RA, FGL2

Column: can-26-2386_supplementary_table_s6_suppst6.xlsx-cDC_subsets_SU2C-Table_S6_cDC_gene_sets_SU2C-PCF_cohort
Genes (21): THBD, CLEC10A, IRF8, CLEC4A, FSCN1, SIRPA, IRF4, ITGAM, CD163, CADM1, CD8A, CCL19, IDO1, CD14, CD2, ITGAE, ITGAX, CCL5, CXCL9, CCR7, HLA-DRA
